Gene lists read by software from the paper's tables and supplementary files (Rummagene). Names were converted to human gene symbols, whatever the organism studied; row order is not kept.

Genes (20): AKT1, APOE, BRCA1, CDH3, CDK4, CFLAR, EGF, EGFR, FGFR2, IGF1R, KIT, LYN, PAX8, PTK2, RAD51C, STK10, TERT, TGFBR2, TNFRSF21, TP53
Column: 978-3-030-61527-7_Chapter_22.nxml--Genes
Caption: these methods performed best when the number of bins is set to 5 (Table **3**)  Predictive performance (\documentclass[12pt]{minimal} \usepackage{amsmath} \usepackage{wasysym} \usepackage{amsfonts} \usepackage{amssymb} \usepackage{amsbsy} \usepackage{mathrsfs} \usepackage{upgreek} \setlength{\oddsidemargin}{-69pt} \begin{document}$$R^2$$\end{document}) of the considered genes when bin size is 5. Shown are the results for the base case, the even split – oversampling pair (ES–OS), and frequency interval – oversampling pair (FRQ–OS). The percentage increase over the base case is also givenAKT1APOEBRCA1CDH3CDK4CFLAREGFEGFRFGFR2IGF1RKITLYNPAX8PTK2RAD51CSTK10TERTTGFBR2TNFRSF21TP53

Paper: PMC7556384
